Paper: PMC5039302
Gene lists read by software from the paper's tables and supplementary files (Rummagene). Names were converted to human gene symbols, whatever the organism studied; row order is not kept.

Column: fgene-07-00169.nxml--Transcription_Factor
Caption: al., 2006 for over-represented TFBS in comparison to the Tubb3-network and vice versa (Tables **2a**)  Transcription factor binding site enrichment for genes of the Thy1-networkP53TBPPPARgamma:RXR-alphaPPAR direct repeatLXR, PXR, CAR, COUDEC1FOXJ1AP-1SP1ER-alpha
Genes (6): BHLHE40, ESR1, FOXJ1, SP1, TBP, TP53
